Source: Rummagene, which extracts columns of genes from supplementary tables. Genes are given as human symbols even where the study used another organism, and not in the table's order.

Genes (11): TNFRSF11B, VIM, HEY1, NOTCH1, SNAI2, SNAI1, TAGLN, ACTA2, BMP2, MYOCD, CNN1
Column: fphys-08-00536.nxml--Unnamed_0
Caption: clusters by gene expression we used multivariate discriminant function analysis. In addition to MYOCD, ACTA**2**  Genes included in the model for discriminant analysisVIMBMP2SNAILNOTCH1HEY1TAGLNACTA2CNN1MYOCDSLUGOPG

Paper: PMC5524772
